Gene lists read by software from the paper's tables and supplementary files (Rummagene). Names were converted to human gene symbols, whatever the organism studied; row order is not kept.

Genes (32): FXYD6, S100A6, PAXX, MT-ND2, CEBPB, RPS21, ATP6V0C, MT-ND4L, CSTB, S100A10, MT-ND4, TPT1, MT-CO2, MT-ND1, LDHA, MT-ATP6, MT-CO3, NPC2, MT-CO1, SDC4, TBCA, S100A12, LGALS1, C3, ACAT2, RPS12, EIF1, MT-ND5, S100A9, MT-ND3, RPL10, MT-CYB
Column: pnas.2201288119.sd05.xlsx-Sheet2-Unnamed_37

Genes (90): SQSTM1, CDC5L, HIF1A, CEBPB, TALDO1, ZNF706, RPS3A, VAMP8, CYP1B1, CDC42EP3, HSPA8, TNFRSF1A, MT-CO3, SON, BTG1, MAT2A, PPP1CC, TLR4, ID2, PLEKHO1, SGK1, CCR1, PNN, S100A10, DUSP1, TOR4A, ZFAND5, SMPDL3B, CXCR4, HERPUD1, LDHA, DDX17, ZNF322, ATXN7L3B, IFI6, PIK3R1, RPS18, DOK3, ARID4B, DDIT3, PGRMC2, PLAUR, TRAPPC4, SELENOS, RAB5A, BACH1, CSTB, SRXN1, FAM111B, RNF13, MT-ND4, MARCKS, KMT2E, BHLHE41, BCL2A1, SERTAD1, DEGS1, MT-ND5, MORC3, TPM3, NCK1, ZC3H11A, MT-CO1, ATP6V0C, NFE2L2, VMP1, B2M, IFNGR1, RAP2B, NFKBIA, DENND2D, PRRC2C, PNRC1, WTAP, TPT1, TXNRD1, TOPORS, EIF3A, CYBB, RSRC2, S100A12, RPS12, EVI2B, IRF2BP2, PFKFB3, CTSS, HMGB2, NUP50, STK17B, DNAJA1
Column: pnas.2201288119.sd05.xlsx-Sheet2-Unnamed_46

Genes (517): MAF, LGMN, SPRED1, TLR2, SNX8, CD99, GNS, LHFPL2, GPCPD1, PFN1, SRGAP1, DOT1L, NME1, SCARB2, ZFP36L1, EGFL7, S100A8, PLK2, GSN, HSPH1, CSF3R, NAB2, PRDX2, UCP2, IRAK3, EGLN3, SLC11A1, DDX39A, TENT5A, ATP5MC1, PPP1R14A, PTGS2, CSF1R, NOLC1, RCAN1, ZDHHC8, MYO1G, ST3GAL4, AIF1, KDM4C, HPSE, TNFAIP6, ANXA1, TRIM47, UPP1, PPBP, EPB41L3, RGS2, FCN1, ABL2, MEF2A, ACP5, FNIP2, CCL11, INTS6, METRNL, S100A9, SNRPD1, S100A2, CD14, HLA-DRA, CFP, MS4A7, CD83, FYN, ETS2, PPARD, C5AR1, LPAR6, ARL4C, AMBN, MSR1, FOLR1, PPIB, LIMA1, HEBP1, CCDC107, TBKBP1, RNPEP, TCN1, DHRS7, EEF1A1, MBP, PLXNC1, CD48, SFPQ, TMEM147, SQLE, HK3, PSTPIP1, TRAF3IP3, CA14, PLAAT3, NEK6, AKR1A1, RPSA, SLC1A3, SPSB1, PLSCR1, MARCHF1, RGS10, DYNLL1, JAML, GPNMB, TSPAN17, PSMD14, ACSL4, RETREG1, VCAN, SLC20A1, CFD, ARHGAP25, FBXL5, SLC31A2, SNX9, HFE, BHLHE40, STING1, TNFSF11, RASSF3, ST6GALNAC4, AQP9, ATP6V1H, SUCLA2, GLS, MICAL1, CCL14, IRF8, ADD3, LAMTOR5, ACAA1, ERI1, SERPINB1, CCT3, CREG1, ELL2, PPARG, CCL5, BLOC1S1, ID2, APH1A, ADAM8, PAM, ABCE1, GMPR, ITGAM, PHLDA2, SLC8A1, MAFF, FTL, RARRES1, BIN2, GPAT4, LMNA, ADAM28, NUPR1, HBEGF, FYB1, TLE3, SAT1, CASP1, ITGA4, CORO1A, ATF4, BLVRB, SMAD9, AP2A2, SH3BGRL, SLC39A6, LRMDA, SLC7A11, ASAP1, TFDP2, CITED2, RCSD1, PSAP, CCR1, CCL4, A4GALT, ATP2A3, CPM, NPAS1, SERTAD1, ATF3, MXD3, MMP9, EGR2, GNAI2, LAPTM5, ALOX5AP, FABP3, IFITM3, PRRG4, SLC6A6, CKB, NCF2, ATP5F1E, FCRL3, PTPRE, TAGAP, PPP3CC, CD300C, TLR6, CALHM6, HNMT, ANXA2, NAGK, PAG1, LY6D, VPS13C, NXT1, ARG1, TREH, LIMK1, AOAH, CALR, INSIG1, LYZ, FABP5, ITM2B, PEA15, EGR1, IFIT1, NCEH1, MACROH2A1, LITAF, PADI2, PHACTR1, C19orf12, PRCP, FOSL2, IFRD1, CCDC50, AMIGO3, ACTG1, TGFA, PTGES, PYCARD, CXCL2, PMP22, PTPRK, CTNS, GADD45A, DDIT4, EPHX1, PLBD1, CCDC69, SSR4, BST2, TPP1, ZNF703, CCL3L1, CTSZ, RNF213, PAPSS2, CD52, NMI, CYCS, FAM20C, FNBP1, TPM4, LCP1, SGK1, BATF, MKKS, TUBB, GALNTL5, KMO, BTG2, RUNX3, METAP1, ANPEP, S100A11, PGLYRP2, CD302, SASH1, PFKFB3, DNAJC2, CTSB, GSPT1, TIMM8A, PRDX6, UGCG, EIF5B, AMPD3, TNFSF10, RAB7B, TNFSF13B, NPC2, SCD, PLD3, CNDP2, CMKLR1, SCIN, SLC16A1, SRSF7, DUSP6, A2M, TMEM65, MBNL1, SGMS2, SORD, SRXN1, FOS, UTP6, CCR5, FURIN, NDFIP2, MFSD12, CEBPG, ADM, MYH9, MANF, PLAC8, RHOC, MILR1, IL10RA, ITM2C, HSPA5, SLC8B1, ARL6IP5, CSRNP1, SEMA7A, RAB23, DBR1, RBPJ, ERO1A, ATF5, TMEM141, ACTB, PTPN18, TUBA1B, RPL3, FAM20A, SPP1, BACH1, TUBB4B, PSMD12, NYAP2, PLEK, SAMSN1, SOCS3, SOX15, AKR7A2, CSNK1A1, COXFA4L3, FBXO39, C1QL2, MARCO, AGFG1, STX3, GPR34, TBXAS1, MFSD1, SOAT1, IER3, CD44, RGS1, EPCAM, PMAIP1, ODC1, PMEPA1, MREG, LPL, EMG1, COTL1, CTSH, GALNT2, GM2A, NDRG1, PLA2G2D, DNAJB9, APP, IFIT2, CXCL8, VASP, CCL2, GNG2, CYP7A1, RASA3, RGL1, EMP1, CCNG1, TCF4, BAG2, PLIN2, MYOF, PPP1R14B, F13A1, MAP2K3, FLT1, SLC1A5, GBA1, RAC2, NIBAN2, LDHA, STRIP2, ACOD1, TNFSF15, IL18, PKIB, SCARB1, NRIP1, SRSF3, IFI6, CLIC4, LAPTM4B, DHX58, MPND, PECAM1, RXRA, CYB561A3, ALDH2, CD163, SLC46A3, DUSP1, TMEM160, SLA, CHMP2B, ID3, LY86, AGTRAP, ZFAND2A, SERPING1, PLAU, LRRC59, APOBEC3B, EEF2, ADORA2A, TPST2, BATF3, VCAM1, HK2, TREM2, DUSP2, ATP1B1, PDE3B, DCSTAMP, PRNP, SSBP3, HSPA9, PSMC2, PSTPIP2, TMBIM6, TRAPPC2L, TXNRD1, ARHGDIB, PLK3, PDGFB, LAIR1, HSPB1, EIF4E, RANBP1, SCRG1, CFL1, C21orf91, FAM43A, SEMA4A, LGALS3, OCSTAMP, NFKBIZ, AVPI1, IFNGR2, REEP5, NRP2, TNFRSF1B, PLBD2, OPTN, HMG20B, PCYT1A, SERINC5, FCGR1A, PIR, B4GALT5, MID1IP1, MAP3K1, MAPK1IP1L, HSD11B1, HNRNPAB, DAB2, TSKU, VAT1, SLC44A1, FGD2, FMNL3, ARSG, LAS1L, TIMP1, FES, HACD2, HILPDA, UBE2J2, ATP6V1B2, SAMHD1, SELENOP, GUCY1B1, TUBB2B, ARHGAP4, UBTD1, CD86, HMGB2, SRGN, PKM, GUSB, CACYBP, COL4A2, RPLP0, CD33, MGLL, H2AC4, DNAJB1, ARHGAP6, PNP, TMED3, DCXR, HACD4, RASGEF1B
Column: pnas.2201288119.sd01.xlsx-Sheet4-Unnamed_1

Paper: PMC9171760 (part 8 of 8)
